Paper: PMC7403826
Source: Rummagene, which extracts columns of genes from supplementary tables. Genes are given as human symbols even where the study used another organism, and not in the table's order.

Column: CTM2-10-e29-s002.xlsx-Positively_associated-gene
Caption: Supporting Information  Click here for additional data file
Genes (495): A2M, ABCA8, ABCC8, ABCC9, ACHE, ACSBG1, ACSS3, ACTG2, ADAM33, ADAMTS12, ADAMTS19, ADAMTS9, ADAMTSL1, ADGRF5, ADGRL4, ADH1B, ADH1C, ADIPOQ, AFF2, AGTR1, AHSP, AKAP12, ALDH1A3, AMOTL2, AMPD1, ANGPTL2, ANK2, ANTXR1, APLNR, APOB, APOE, AQP5, ARHGAP28, ARHGEF15, ARHGEF28, ASPG, ASTN1, ATP13A4, ATP1B2, AVP, AZGP1, BCAR1, BEND7, BEST3, BGN, BHLHE22, BIRC7, BMP4, BMP5, BPIFB1, BPIFB4, C1QTNF1, C1S, C6, C7, C8orf34, CACNA2D1, CADPS2, CALD1, CALHM5, CAMK2N1, CASQ2, CBY2, CCBE1, CCDC80, CCL14, CCL19, CCL2, CCL8, CCM2L, CD300LG, CD5L, CDC42EP5, CDH1, CDH11, CER1, CFAP300, CHL1, CHRNA6, CLCA2, CLDN16, CLEC4M, CNN1, CNTFR, COL12A1, COL15A1, COL16A1, COL1A1, COL1A2, COL20A1, COL25A1, COL26A1, COL2A1, COL3A1, COL4A1, COL4A2, COL5A2, COL5A3, COL6A3, COL8A1, COLGALT2, CP, CPA5, CPEB1, CPN2, CPXM2, CPZ, CR1L, CRH, CRTAC1, CSMD2, CSRNP3, CTSE, CX3CL1, CXCL12, CYP26B1, CYP2W1, CYTL1, DBX2, DCLK1, DCN, DDIT4L, DDR2, DENND2A, DGKI, DIO2, DIPK2B, DKK1, DLL3, DLX5, DNASE1L3, DPT, DUSP21, EBF3, ECEL1, EDN3, EDNRA, EFEMP1, EFNA5, EFS, EGFLAM, EGFR, EMCN, EMX2, EN1, EN2, EPB41L4B, EPHA3, EPHA7, EPX, EPYC, ERBB4, ESM1, ESPN, ESRP1, EVA1A, EYA1, EYA2, EYA4, FABP4, FAM133A, FAM13C, FAT4, FBLIM1, FBN3, FBXL7, FBXO17, FCN3, FERMT2, FGF13, FJX1, FLNC, FLRT2, FLT1, FMO2, FMO3, FMOD, FNDC1, FNDC4, FOLR2, FOXC2, FOXF1, FOXI2, FRAS1, FRZB, FSTL1, GABRA1, GABRE, GABRG1, GABRQ, GABRR1, GAD1, GALNT17, GARIN4, GASK1A, GDNF, GEM, GFRA1, GFRA3, GHR, GNG12, GNG4, GPIHBP1, GPR4, GPX8, GRHL3, GRK1, GRM4, GYPA, GYPE, HMGCLL1, HOXC11, HOXD3, HOXD4, HOXD8, HOXD9, HPSE2, HS3ST2, HSPB8, HTRA1, HTRA4, HYAL4, IBSP, ID4, IGDCC4, IGF1, IGF2, IGFBP3, IGFBP4, IGFBP5, IGSF21, IL10, IL3, IL33, IL34, IL40, IRX1, IRX2, ISLR, ITGB6, ITGBL1, ITIH5, KCNA7, KCNE4, KCNJ8, KCNT2, KDR, KRT13, KRT4, KRT79, LAMA4, LBP, LCE5A, LDB2, LEP, LGI3, LGMN, LIFR, LIMCH1, LINGO1, LIPG, LOXL4, LRFN2, LRFN5, LRRC4C, LTBP2, LUM, LURAP1L, MAGEC1, MAP1LC3C, MARK1, MAS1L, MATN3, MC4R, MEIS3, MEOX2, MGP, MME, MMP13, MMP27, MMRN2, MPDZ, MRO, MT3, MUC16, MXRA5, MYH8, MYO16, MYO6, NAV3, NCKAP5, NDP, NDST3, NKAIN1, NLGN1, NLGN4X, NMU, NOL4, NOVA2, NPAP1, NPAS3, NPY1R, NR2F1, NR2F2, NRG3, NTRK2, NTRK3, NXPE4, ONECUT1, OPCML, OR4F5, OR51E1, OR52E8, OR7A5, OSMR, OSR1, PAGE5, PALM2AKAP2, PAPPA, PAQR9, PARVA, PCDH17, PCDH18, PCDH19, PCDH20, PCDH7, PCDH9, PCDHB16, PCDHB6, PCDHB7, PCK1, PCSK1N, PDCL2, PDGFRA, PGA3, PGA4, PGA5, PGAP4, PGR, PHLDB2, PIWIL1, PKDCC, PKLR, PKP1, PLCXD3, PLEKHS1, PLOD2, PLPP2, PMP2, PNCK, PPFIA2, PPP1R3C, PPP4R4, PRELP, PRKAA2, PRKG1, PRPH, PRRX1, PRRX2, PRSS1, PRSS3, PSG1, PTCHD4, PTGDS, PTH2, PTN, PTPRZ1, PVALB, PWWP3B, RAB3IL1, RAMP2, RAMP3, RARRES2, RASL12, RBM46, RELN, RERG, RGL3, RGS4, RHCE, RHOJ, RHOXF2B, RIMBP2, RND3, RNF133, RNF182, RPL3L, RSPO2, RSPO3, RTL1, RXRG, RYR2, S100P, SALL1, SALL3, SEC14L3, SEC14L4, SEMA6D, SERPINA3, SERPINA5, SERTAD4, SGCZ, SHISAL1, SIM1, SIX1, SIX2, SLC13A5, SLC16A2, SLC19A3, SLC22A3, SLC26A9, SLC30A10, SLC34A1, SLC38A3, SLC4A1, SLC6A1, SLC7A3, SLCO1C1, SLCO2B1, SLIT2, SLIT3, SMOC1, SMOC2, SNAI2, SOD3, SORBS2, SOX1, SOX11, SOX17, SOX6, SOX9, SPARCL1, SPIC, SRPX, SSTR1, ST6GAL2, STAB2, STEAP2, STMN2, STRA6, SVEP1, SYCP1, SYNDIG1, SYNPO2, TAC3, TAFA5, TBX15, TBX3, TBXT, TCIM, TDO2, TENM2, TENM4, TF, TFF2, THEM5, THSD7B, THY1, TIMD4, TJP1, TLCD4, TLL1, TM4SF18, TMEM100, TMEM108, TMEM132C, TMEM233, TMEM26, TMEM35A, TMEM47, TMPRSS11F, TNC, TNK1, TRAM1L1, TRDN, TRIM10, TRPC6, TSPAN8, TSPO2, TUSC3, TWIST1, UBD, UCHL1, UGT1A10, UGT2B7, VCAM1, VCX, VCX3A, VWA2, WNT5A, YAP1, ZFHX4, ZIC1, ZIC4, ZNF385D

Column: CTM2-10-e29-s002.xlsx-Negatively_associated-gene
Caption: Supporting Information  Click here for additional data file
Genes (110): ADGRF1, ATP1B4, ATRNL1, BAIAP3, BBOX1, BCAN, C1QL1, C1QTNF8, C1orf87, C4BPA, CACNG8, CASR, CDH18, CDH6, CDO1, CELA2A, CELA2B, CGA, CLDN22, CLEC9A, CLSTN2, CRHR2, CTAG2, CTNNA2, DCAF12L1, DCAF4L2, DCHS2, DEFA4, DNAH8, DNAJC5B, EDIL3, EPS8L3, FAM135B, FAM163A, FCGR3B, FER1L6, FOXF2, GABRA2, GDA, GLRB, GPR25, GSX1, HBE1, HES4, HIF3A, HMX2, HMX3, HOXB8, HOXB9, HTR2C, IGFL2, INPP5J, KCNH6, KCNN2, KIAA1549L, KIF1A, KLK13, LAMA2, LHCGR, LPAR3, LPIN3, MAGEA1, MAP7D2, MGARP, MMP7, MNX1, MRAP2, MUC12, NCR2, NDST4, NKAIN3, NKX2-5, NOS1, NOX3, NPY2R, ONECUT3, PADI3, PAX2, PI15, PNLDC1, PNMA5, POU4F2, PRL, PROX1, PRR32, PSORS1C2, PTGFR, RNASE12, ROR1, RTN1, SAG, SDC2, SEMA3D, SHISA9, SHOX2, SLC30A8, SLC5A12, SPATA22, SPMIP5, SYCE1, TCF23, TDRD12, TGM7, TPPP3, TSPEAR, WNK3, WSCD2, XKR4, ZNF536, ZSCAN4
